Paper: PMC8483338 (part 2 of 5)
Gene lists read by software from the paper's tables and supplementary files (Rummagene). Names were converted to human gene symbols, whatever the organism studied; row order is not kept.

Column: ppat.1009919.s010.xlsx-2-ASEs_detected_in_Jurkat_iHBZ
Genes (761): ABCB8, ABHD17B, ABHD3, ABI1, ACADVL, ACIN1, ACP1, ACSF2, ADAM15, ADAMTSL5, ADCK1, ADPRS, AGAP2, AKR1A1, ALDH18A1, ALDH1A2, ANAPC16, ANKRD13D, ANKRD17, ANKRD28, ANXA11, ANXA6, AP1G2, AP4B1, APBB3, APTX, ARFGAP1, ARFRP1, ARHGEF1, ARHGEF7, ARID2, ARID4B, ARMC10, ARMC8, ARMCX6, ARPC4-TTLL3, ATF2, ATG4B, ATG9A, ATP2C1, ATP5MF-PTCD1, ATXN2L, AUH, AURKB, B3GALNT2, B4GALT3, BANP, BAZ1A, BCLAF1, BECN1, BLOC1S2, BOLA3, BORA, BPTF, BRCA1, BRD7, BRD8, BRD9, BRMS1, BRPF1, BTBD10, BTN2A1, BUD23, BZW2, C18orf21, CALCOCO1, CALCOCO2, CAMLG, CANT1, CARS1, CASP8, CCAR1, CCAR2, CCDC136, CCDC14, CCDC163, CCDC66, CCDC82, CCNB1, CCNDBP1, CCNF, CCNL1, CCP110, CD164, CD1E, CD247, CD46, CD47, CD53, CD79A, CD96, CDC123, CDC16, CDC25A, CDC25B, CDC27, CDCA8, CDK11B, CDK17, CELF1, CELF2, CENPK, CENPU, CEP120, CEP43, CEP57, CEP83, CHCHD6, CHD1L, CHD3, CHD6, CHD8, CHEK1, CHID1, CHMP3, CHPT1, CHST11, CIAO2A, CIAO2B, CIAPIN1, CIRBP, CLASP1, CLINT1, CLK1, CLK2, CLK3, CLK4, CMC2, CNN2, CNOT2, CNTROB, COA8, COASY, COPE, COX20, CPAP, CPLANE1, CPNE1, CPSF4, CPSF7, CPT1B, CRAMP1, CREB1, CREBZF, CREM, CSNK1A1, CSNK1D, CSPP1, CTC1, CTNNB1, CWC25, CYBC1, DALRD3, DAP3, DBR1, DCAF6, DCAF8, DCP1A, DDHD1, DDX42, DDX46, DDX51, DDX54, DDX60L, DEDD2, DENND4B, DERL2, DGKZ, DGUOK, DHX29, DHX30, DHX9, DIABLO, DMAC2, DMXL1, DNAH10, DNAJC10, DNAL1, DNMT3A, DOK2, DOLPP1, DPP7, DPY19L2, ECI2, ECT2, EFR3A, EIF2B1, EIF2B5, EIF4A2, EIF4E, EIF4G1, ELF2, ELP2, EMC1, EMC8, EMG1, EML2, EML6, ENO3, ENOPH1, ENOSF1, ENTPD4, ENY2, EPC1, ERBIN, ERCC1, ERMARD, ESYT2, EXOC1, EXOC7, EYA3, FAM111A, FAM13B, FAM193B, FAM204A, FAM76B, FAN1, FASTK, FBRS, FGD3, FGD5, FGFR1OP2, FHL2, FIBP, FIP1L1, FLNA, FLOT1, FNBP4, FNTA, FOXM1, FOXN2, FPGS, FRS2, FURIN, GANAB, GCLM, GIGYF2, GIT2, GLG1, GLRB, GLYR1, GMFG, GNAQ, GNB1, GOLGA2, GOLGA4, GOLT1B, GPBP1, GPBP1L1, GPR137, GRK3, GSTK1, GSTM4, GTF3C5, GTSE1, GUSB, HDAC1, HDAC10, HDAC7, HINT1, HIPK3, HIRA, HIRIP3, HMGCR, HMGCS1, HMGN3, HMMR, HNRNPC, HNRNPD, HNRNPDL, HNRNPM, HP1BP3, HPS1, HRAS, HSD17B4, HSPH1, IARS1, IFI16, IFT122, IKBIP, IKZF1, IKZF2, ILF2, IMPDH2, INF2, INIP, INPP5K, INPPL1, IQCB1, IRF2BP2, IST1, ITCH, ITGA4, ITGAE, ITGB1BP1, ITPRID2, ITSN2, IVNS1ABP, JAG1, KAT2A, KCNAB2, KCTD13, KCTD20, KDM4A, KDM5A, KHDRBS3, KIAA1191, KIF14, KIF23, KIF2C, KLC1, KLC2, KLHL12, KLHL2, KLHL22, KLHL28, KLHL8, KMT5B, KNL1, KRABD3, KTN1, LARP1, LAS1L, LATS1, LCMT1, LDAF1, LDLRAD4, LEF1, LMNB1, LRIF1, LRP12, LSM7, LSS, LTAP1, LUC7L, LUC7L2, LUC7L3, LUZP1, LYRM1, MACF1, MAD2L1BP, MAEA, MAGOH, MAP3K10, MAP4K2, MAPK14, MAPK8, MARCHF7, MARK2, MATR3, MAZ, MBD1, MBD4, MBNL1, MCMBP, MCOLN2, MDC1, ME2, MECP2, MED4, MEF2D, MELK, METTL17, METTL22, METTL26, MFF, MFN2, MGARP, MICAL1, MIDN, MIMS1, MITD1, MKI67, MKNK2, MON2, MORF4L2, MRPL38, MRPL42, MRPS10, MRPS18C, MSANTD3, MSL1, MSMO1, MTA1, MTDH, MTF2, MTMR2, MTMR3, MTX2, MYB, MYNN, MYO18B, MYO9A, MYO9B, MYSM1, MZB1, N4BP2, NADK, NAP1L1, NARF, NASP, NBDY, NBPF12, NCOA5, NCOR1, NCOR2, NDUFA12, NDUFB1, NDUFS2, NEIL3, NEURL4, NFATC2IP, NFATC4, NGLY1, NKIRAS2, NMT2, NOAZFP, NOL11, NPM1, NR2C2, NR2C2AP, NSD1, NSD2, NSL1, NSMCE2, NSRP1, NSUN2, NT5C3A, NUBP2, NUCB2, NUMA1, NUP50, NUP58, OGFOD3, OGT, OMA1, OPA1, OPTN, ORC3, ORMDL1, OSBPL3, OTUB1, OXSR1, P4HA1, PACC1, PACRGL, PAPOLA, PAPOLG, PAPSS1, PARD3, PCBP2, PCID2, PCM1, PCNP, PCNX3, PCNX4, PDCD10, PDGFC, PDK1, PDS5A, PEX1, PEX5, PEX5L, PFDN1, PFDN5, PGS1, PHC1, PHF2, PHF21A, PHYKPL, PI4KA, PIGG, PIH1D1, PISD, PITPNB, PLA2G6, PLEKHG4, PLPP5, PLXNB1, PNISR, PNKP, PNRC1, POFUT2, POLA2, POLDIP3, POLG, POLL, POLR1C, POMT1, PPHLN1, PPM1M, PPP1R12B, PPP1R2, PPP2R2D, PPP2R3C, PPP3CB, PPP4R3A, PPP4R3B, PPP6C, PPP6R3, PREPL, PRKCSH, PRMT3, PRORP, PRRC2B, PRRC2C, PSIP1, PSMA4, PSMG1, PSTK, PTBP1, PTPN7, PTPRC, PUF60, PUS3, PXYLP1, PYROXD1, QRICH1, QTRT1, R3HDM1, RAB11FIP3, RAB1A, RAB6A, RAD23A, RAF1, RANBP3, RANGAP1, RAPGEF1, RBBP8, RBM15, RBM23, RBM25, RBM39, RBM48, RBM5, RBM6, RBMX2, RCOR3, RESF1, RFC1, RFWD3, RFXANK, RGL2, RHOC, RHOT2, RHPN1, RNF10, RNF167, RNF2, RPAP3, RPL17, RPL34, RPL41, RPLP0, RPRD1A, RRM1, RSAD1, RSBN1L, RSRC2, RSRP1, RSU1, RTCA, RTKN2, RUBCNL, RUFY1, RWDD3, SACM1L, SAFB2, SAP30BP, SAT1, SAT2, SCAF11, SCAF4, SCFD1, SCN3A, SCYL1, SDAD1, SDHAF4, SEC24B, SEC31B, SELENOO, SENP5, SENP7, SEPTIN1, SEPTIN8, SERPINH1, SETD2, SETD5, SF3A3, SF3B2, SGCB, SH2D1A, SH3YL1, SINHCAF, SIRT2, SLAIN2, SLC25A17, SLC35A1, SLC38A1, SLC66A2, SLC71A2, SLMAP, SMARCA4, SMARCAD1, SMCHD1, SMPD4, SNRNP70, SNRPA1, SNUPN, SNX1, SP100, SP140L, SP3, SPAG5, SPECC1L, SPG7, SPINDOC, SPNS3, SPOP, SPPL2A, SPTAN1, SREK1, SRPK2, SRRM2, SRSF1, SRSF10, SRSF2, SRSF3, SRSF4, SRSF6, SSBP2, ST3GAL1, ST7L, STAM, STAU2, STX16, SUGP2, SUPT20H, SURF4, SUZ12, SYNE2, SYNRG, SYTL1, SZRD1, TAF1D, TARBP1, TASOR, TASOR2, TBC1D7, TBCCD1, TBL1XR1, TCEA1, TCERG1, TCF12, TCF19, TCOF1, TDG, TEAD1, TEX30, TFB2M, TFDP2, THAP3, THEMIS, THOC1, THYN1, TIAL1, TIMM8B, TMEM106C, TMEM126A, TMEM126B, TMEM219, TMEM59, TMEM70, TMEM94, TMPO, TMX2, TNIK, TNRC6A, TOP6BL, TP53BP2, TPD52L2, TRA2A, TRAK2, TRAPPC6B, TRIM33, TRIP12, TRMU, TRO, TRPT1, TSFM, TTC17, TTC3, TTI2, TUBG2, TYK2, UBA1, UBE2A, UBE2K, UBP1, UBQLN1, UBR7, UBTF, UHRF2, UNC50, UQCC6, USP10, USP15, USP16, USP20, USP32, USP35, USP37, VARS1, VEZT, VPS13C, VPS41, VRK3, VTA1, WAPL, WASHC4, WDR45, WDR53, WDR59, WIPF1, WNK1, WRAP73, WSB1, WTAP, YIPF1, YME1L1, YWHAZ, YY1AP1, ZAP70, ZC3H13, ZC3H18, ZC3HAV1, ZCCHC10, ZDHHC5, ZDHHC7, ZFR, ZMYND8, ZNF107, ZNF133, ZNF18, ZNF195, ZNF197, ZNF212, ZNF33A, ZNF384, ZNF431, ZNF444, ZNF512, ZNF609, ZNF613, ZNF678, ZNF692, ZNF76, ZNG1B, ZNG1E, ZSCAN25, ZUP1

Column: ppat.1009919.s010.xlsx-3-Shared_events_Jurkat_iTax_Jurkat_iHBZ
Genes (179): ABI1, ACADVL, ACIN1, ALDH18A1, ANAPC16, AP1G2, ARID2, ATF2, ATP5MF-PTCD1, BCLAF1, BRD9, BTBD10, BUD23, C18orf21, CANT1, CCDC14, CD1D, CD1E, CD79A, CDC25B, CDCA8, CDK17, CHCHD7, CIRBP, CLK1, CLK2, CLK3, CNOT2, COASY, COX20, CPNE1, CPT1B, CRAMP1, CSTPP1, DALRD3, DAP3, DCAF8, DGUOK, DHX34, DNM1L, DOK2, DPP7, ECI2, EIF4A2, EMC8, EML2, ENO3, ENOSF1, ENY2, EXOC7, EYA3, FAM193B, FASTK, FGFR1OP2, FLNA, FOXM1, GLG1, GMFG, GOLGA4, GPBP1, GPR137, GSTM4, GTSF1, HDAC7, HIPK3, HIRA, HIRIP3, HMGCS1, HMGN3, HNRNPD, HNRNPM, HPS1, HSD17B4, HSPH1, IFT122, ILF2, ITGAE, IVNS1ABP, KAT2A, KCNAB2, KCTD20, KDM4A, KIF23, KLC1, LARP1, LAS1L, LRIF1, LUC7L, LUC7L3, MAP4K2, MAZ, MBD1, MELK, METTL17, MIF4GD, MITD1, MKI67, MRPL42, MRPS10, MSMO1, MTMR1, MYO18B, MYO9B, MYSM1, MZB1, NADK, NAP1L1, NASP, NF2, NFATC4, NGLY1, NSD1, NUBP2, NUP50, OGT, OTUB1, PCID2, PCNP, PCNX4, PDGFC, PDS5A, PFDN1, PFDN5, PIH1D1, PITPNB, POLA2, POLG, POMT1, PPHLN1, PPM1M, PSMA4, PTPRC, QTRT1, RAB1A, RAB6A, RCOR3, RFXANK, RHOT2, RNMT, RPL17, RUBCNL, SAFB2, SAP30BP, SAT1, SCYL1, SDCCAG8, SENP5, SLC38A1, SNX17, SPECC1L, SPNS3, SPTAN1, SUGP2, SURF2, TASOR, TCERG1, TCF19, TFDP2, THYN1, TMEM106C, TMEM126B, TMEM219, TRIP12, TRPT1, TSLIG1, UBR5, ULK3, UQCC6, USP16, USP20, VARS1, VPS13A, VPS13C, WRAP73, WSB1, WTAP, YWHAZ, ZC3H13, ZNF714

Column: ppat.1009919.s010.xlsx-6-Known_cancer_genes_presenting_AS_in_Jurkat_iTax
Genes (33): ABI1, ARID2, BCLAF1, CANT1, CD79A, CHCHD7, CHEK2, EIF4A2, FANCD2, FLNA, HRAS, IKBKB, IKZF1, KNSTRN, LEF1, MDM4, MED12, NF2, NSD1, NT5C2, NUP98, POLG, PTPRC, PWWP2A, RAD17, RBM10, SETD2, STAT6, STIL, TPR, TRRAP, UBR5, ZMYM2

Column: ppat.1009919.s010.xlsx-7-Known_cancer_genes_presenting_AS_in_Jurkat_iHBZ
Genes (62): ABI1, ARHGAP5, ARID2, ATM, BAZ1A, BCLAF1, BCOR, BIRC6, BRCA1, CAMTA1, CANT1, CARS1, CASP8, CD79A, CEP43, CHCHD7, CHST11, CREB1, CTNNB1, DICER1, DNMT3A, EIF4A2, ERCC5, FIP1L1, FLCN, FLNA, GNAQ, HRAS, KDM5A, KTN1, LEF1, MLLT10, MYB, N4BP2, NCOR1, NCOR2, NF2, NSD1, NT5C2, NUMA1, PCM1, POLG, PPP6C, PRDM2, PTPRC, RAP1GDS1, RBM15, RECQL4, RFWD3, SETD2, SMARCA4, SPOP, SRSF2, SRSF3, SUZ12, TBL1XR1, TCEA1, TCF12, TRIM33, UBR5, USP8, ZNF384

Column: ppat.1009919.s010.xlsx-8-Genes_presenting_DEGs_and_ASEs
Genes (19): CD1D, CD1E, CENPV, CHI3L2, CMSS1, DUSP22, FLOT2, FMNL3, HMGCS1, HSPH1, LDLR, MSMO1, MTHFD1, PTK2B, SETD2, SYTL3, TCF7, TM6SF1, ZMIZ2

Column: ppat.1009919.s010.xlsx-8-Unnamed_1
Genes (29): ABCG1, ALDH1A2, ANO6, BRCA1, CD1D, CLK1, CLK3, DDX54, EIF4A2, HMGCR, HMGCS1, HSPH1, IMPDH2, ITGA4, LGALS9, LPCAT4, MSMO1, NCOA5, NMT2, RBM25, RFX3, RRM1, RWDD3, SEC24B, SINHCAF, STAM, TCERG1, VARS1, ZUP1

Column: ppat.1009919.s010.xlsx-9-ASEs_detected_in_HTLV-1_carriers_of_the_Japanese_cohort
Genes (2267): AAMP, AARS1, AARSD1, AASDHPPT, ABCA7, ABCC4, ABCD3, ABCF3, ABHD11, ABI1, ABITRAM, ABLIM1, ABR, ABTB1, ACAA1, ACACA, ACO2, ACOT8, ACP1, ACP2, ACP5, ACSL5, ACTR3, ACTR6, ACVR1, ACVR1B, ACVR2A, ADA2, ADAM10, ADAM19, ADAM9, ADAR, ADCY7, ADD3, ADGRE5, ADGRG1, ADIPOR1, ADNP, ADNP2, ADPGK, ADPRS, ADRM1, AEBP2, AFAP1, AFF1, AFF4, AFG3L2, AGAP3, AGER, AGO2, AGPAT3, AGTPBP1, AHCTF1, AHCYL1, AHCYL2, AHDC1, AHI1, AIF1, AKAP1, AKAP10, AKAP13, AKAP9, AKIP1, AKNA, AKR1A1, ALDH3A2, ALDOA, ALYREF, AMPD2, ANAPC2, ANAPC5, ANAPC7, ANKHD1, ANKHD1-EIF4EBP3, ANKIB1, ANKRA2, ANKRD10, ANKRD11, ANKRD13D, ANKRD37, ANKRD39, ANKRD40, ANKRD42, ANKRD49, ANKRD54, ANKS3, ANKZF1, ANO6, ANO9, ANP32A, ANTXR2, ANXA11, ANXA5, AP1G2, AP3M1, AP3M2, AP4B1, APEX1, APH1A, APH1B, APOBEC3D, APOL1, APOL2, APOL3, APPBP2, APPL1, ARAP1, ARAP2, ARFGAP2, ARFGAP3, ARFGEF1, ARFGEF2, ARGLU1, ARHGAP1, ARHGAP17, ARHGAP25, ARHGAP26, ARHGAP27, ARHGAP30, ARHGDIA, ARHGEF1, ARHGEF12, ARHGEF3, ARHGEF7, ARID1B, ARID3B, ARID4A, ARID5A, ARIH2, ARL1, ARL16, ARL5A, ARMC8, ARPC3, ARPC4-TTLL3, ARPP19, ARRB2, ARRDC1, ARRDC4, ASH2L, ASXL2, ATAD1, ATAD2, ATF7IP, ATG101, ATG13, ATG16L1, ATG2A, ATG9A, ATMIN, ATOSA, ATP11A, ATP13A2, ATP2A3, ATP2B1, ATP2B4, ATP6V0B, ATP6V1B2, ATRAID, ATRIP, ATRX, ATXN2, ATXN2L, ATXN7, ATXN7L1, AUP1, AUTS2, AVL9, AXIN2, AZIN1, B3GALNT2, B4GALT1, B4GALT7, BABAM1, BABAM2, BAG1, BAG6, BAHD1, BANF1, BANP, BAP1, BAZ1A, BAZ2A, BAZ2B, BBC3, BBIP1, BBS2, BCKDK, BCL11B, BCL2L11, BCLAF1, BCR, BECN1, BEX4, BICD2, BID, BIN2, BIN3, BIRC6, BLOC1S2, BLOC1S6, BLTP1, BLTP2, BMP2K, BNIP2, BOLA1, BORCS5, BORCS8-MEF2B, BPGM, BPTF, BRD1, BRD10, BRD2, BRD7, BRD9, BROX, BRWD1, BRWD3, BSDC1, BTBD1, BTN3A1, BUB3, BUD23, BUD31, C11orf21, C18orf32, C1orf159, C1orf162, C1orf174, C1orf35, C1orf52, C21orf91, C2CD3, C2CD5, C5orf15, C6orf62, C8orf76, C9orf85, CABIN1, CALR, CALU, CAMK1, CAMK4, CAMLG, CAMTA2, CAPRIN1, CAPZA1, CAPZA2, CARD16, CARD19, CARD8, CARF, CARM1, CARNMT1, CARS1, CARS2, CASC3, CASP1, CASP10, CASP2, CASP3, CASP4, CASP8, CASP8AP2, CASP9, CBLB, CC2D1A, CC2D1B, CCAR2, CCDC107, CCDC137, CCDC174, CCDC22, CCDC25, CCDC28A, CCDC47, CCDC50, CCDC6, CCDC7, CCDC82, CCDC88C, CCDC90B, CCDC93, CCM2, CCND2, CCND3, CCNDBP1, CCNK, CCNL2, CCNT2, CCPG1, CCR7, CCSER2, CCT4, CD164, CD244, CD247, CD28, CD3E, CD4, CD44, CD46, CD47, CD53, CD55, CD6, CD84, CD96, CDAN1, CDC14A, CDC23, CDC27, CDC37, CDC37L1, CDC42SE1, CDC42SE2, CDC5L, CDK10, CDK17, CDK19, CDK2AP2, CDK7, CDKN1A, CDKN1C, CDS2, CELF1, CELF2, CELF6, CEMIP2, CENATAC, CENPC, CEP350, CEP68, CEPT1, CERS4, CERS5, CES2, CFAP20, CFLAR, CGRRF1, CHD1, CHD2, CHD3, CHD6, CHD7, CHD8, CHFR, CHKA, CHMP1A, CHSY1, CHTOP, CHUK, CIAO2A, CIB1, CIDEB, CIITA, CIRBP, CIZ1, CKAP5, CKLF, CLASP1, CLCN6, CLDND1, CLEC2D, CLINT1, CLK1, CLK2, CLK3, CLK4, CLMB, CLPTM1L, CMC1, CMC2, CMIP, CMTM7, CNDP2, CNEP1R1, CNIH1, CNIH4, CNNM3, CNOT1, CNOT2, CNOT6, CNOT8, CNOT9, CNPPD1, CNPY3, COA4, COG7, COLGALT1, COMMD3-BMI1, COMMD9, COPA, COPB2, COPE, COPG1, COPS8, COQ5, COQ8B, COQ9, CORO7-PAM16, COX18, COX20, CPD, CPEB4, CPNE2, CPPED1, CPSF7, CRBN, CREBBP, CREBRF, CREBZF, CRELD1, CREM, CRNKL1, CRYZ, CSAD, CSE1L, CSF3R, CSGALNACT2, CSNK1D, CSNK1G1, CTC1, CTDP1, CTLA4, CTNNB1, CTPS1, CTR9, CTSO, CUEDC2, CUL3, CUTA, CWC25, CWF19L1, CXCR3, CXXC1, CXorf38, CXorf65, CYB561D2, CYB5R1, CYB5R4, CYFIP2, CYP4V2, CYP51A1, CYTH1, D2HGDH, DAPP1, DCAF1, DCAF16, DCAF17, DCAF4, DCAF8, DCAKD, DCP2, DCTN2, DCTN4, DCXR, DDB1, DDHD1, DDHD2, DDI2, DDIT3, DDRGK1, DDX11, DDX17, DDX18, DDX19A, DDX20, DDX21, DDX23, DDX27, DDX39A, DDX3X, DDX42, DDX47, DDX59, DDX60L, DECR1, DENND10, DENND1A, DENND1C, DENND4B, DENND4C, DENND5A, DERL1, DERL2, DGKA, DGLUCY, DGUOK, DHPS, DHRS1, DHRS13, DHTKD1, DHX30, DHX36, DHX37, DHX9, DIABLO, DIAPH1, DIAPH2, DICER1, DIP2B, DIS3, DKC1, DLGAP4, DMAC2, DMAC2L, DMAP1, DMPK, DMTN, DMXL1, DNAH1, DNAJA1, DNAJB11, DNAJB6, DNAJC11, DNAJC13, DNAJC17, DNAJC2, DNMT1, DNPH1, DNTTIP1, DOCK10, DOCK11, DOCK8, DOK2, DPEP2, DPH1, DPM1, DPP8, DPYD, DSN1, DTWD1, DTX3L, DUS2, DUS3L, DUSP12, DUSP4, DXO, DYNC1LI2, DYRK1A, EAF1, EAF2, ECD, ECHDC2, ECI2, ECSIT, EDAR, EDC4, EDEM1, EED, EEF1B2, EEIG1, EFCAB14, EFR3A, EFTUD2, EGLN1, EGLN2, EIF1AD, EIF2AK2, EIF2AK3, EIF2B5, EIF3A, EIF4E2, EIF4E3, EIF4G1, EIF4G2, EIF4G3, EIF5, EIF6, EIPR1, ELAC2, ELF1, ELMO1, ELOB, ELOVL1, ELOVL5, ELP1, ELP2, ELP3, EMC1, EMC6, EMC7, EMC8, EMG1, EML2, EMP3, ENG, ENGASE, ENOSF1, ENSA, ENTPD1, EPC1, EPC2, EPS15L1, EPSTI1, ERBIN, ERC1, ERCC6, ERN1, ERO1B, ERP29, ESCO1, ETF1, ETFA, ETNK1, ETV7, EVL, EWSR1, EXD3, EXOC1, EXOSC10, EXOSC8, EXT2, EZH1, EZH2, EZR, FAM107B, FAM111A, FAM120A, FAM120B, FAM13A, FAM177A1, FAM193B, FAM222B, FAM24B, FAM3C, FAM53B, FAM53C, FAM8A1, FARSB, FAS, FASN, FASTK, FBH1, FBRSL1, FBXL20, FBXO31, FBXO38, FBXO42, FBXO5, FBXW11, FBXW4, FBXW7, FCGRT, FCHSD1, FCMR, FDFT1, FDXR, FERRY3, FGD3, FIG4, FIP1L1, FKBP11, FKBP5, FLAD1, FLCN, FLNA, FLNB, FLOT2, FLT3LG, FMNL1, FN3KRP, FNBP4, FNDC3A, FOS, FOXJ3, FOXP1, FRMD8, FRYL, FTH1, FURIN, FUS, FUT8, FYB1, FYCO1, FYN, FYRD1, G3BP1, G3BP2, GABBR1, GALK2, GALNS, GALNT10, GALNT2, GALNT7, GALT, GANAB, GAPVD1, GARRE1, GATB, GBF1, GBP3, GCDH, GCLC, GCN1, GGA3, GGT7, GHITM, GIMAP4, GIPR, GK, GLB1, GLCCI1, GLE1, GLG1, GLIPR1, GLMP, GLOD4, GLUL, GLYCTK, GLYR1, GMCL1, GMFG, GMPPB, GNA12, GNB4, GNL3, GNPNAT1, GNPTG, GOLGA3, GOLGA4, GOLGA8A, GOLGB1, GOLT1B, GOPC, GORASP1, GPAT4, GPATCH8, GPBP1, GPCPD1, GPRASP1, GRAMD1A, GRAP, GRAP2, GRINA, GRK5, GRSF1, GSDMB, GSE1, GSK3A, GSK3B, GSR, GTF2H1, GTPBP2, GTPBP4, GUSB, GZF1, H2AZ2, HACL1, HAUS8, HBP1, HCCS, HCFC1, HDAC10, HDAC4, HDAC5, HDAC7, HDDC2, HDHD2, HDHD5, HEATR6, HELB, HELQ, HEMK1, HERC1, HERC2, HERC5, HGSNAT, HID1, HIF1AN, HIKESHI, HINT3, HIPK1, HIVEP1, HLA-A, HLA-B, HLA-C, HLA-DQB1, HLA-F, HM13, HMGB1, HMGCS1, HMGN1, HMGN3, HMGXB4, HNRNPA1, HNRNPA2B1, HNRNPAB, HNRNPC, HNRNPD, HNRNPH1, HNRNPH3, HNRNPK, HNRNPL, HNRNPLL, HNRNPM, HNRNPR, HNRNPUL2, HOOK1, HOOK3, HPS4, HPSE, HRAS, HRH2, HSD17B4, HSF1, HSH2D, HSPA14, HSPA9, HSPH1, HTT, HUWE1, HVCN1, HYOU1, ID1, IDE, IDH1, IDH3A, IDI1, IFFO1, IFI16, IFI44, IFI44L, IFIH1, IFNAR2, IFNGR2, IFRD1, IFRD2, IFT57, IGF2R, IGFLR1, IKBKB, IKZF1, IKZF5, IL10RA, IL17RA, IL2RG, IL4R, IL6R, IL6ST, ILF2, ILF3, ILK, ILKAP, IMPA2, INF2, INIP, INO80E, INPP5A, INPP5B, INPP5D, INPP5F, INPP5K, INSIG1, INTS14, INTS3, IP6K1, IPO4, IQGAP1, IQGAP2, IRAG2, IREB2, IRF1, IRF3, IRF4, IRF7, IRF8, IST1, ITGA4, ITGA5, ITGA6, ITGAL, ITGB1, ITGB3BP, ITGB7, ITPA, ITPKB, ITPRID2, IVNS1ABP, IWS1, JAML, JKAMP, JMJD1C, JMY, JRKL, KANSL1, KANSL2, KANSL3, KAT7, KATNBL1, KBTBD2, KCTD2, KCTD20, KCTD21, KCTD9, KDM1B, KDM3B, KDM4A, KDM4C, KDM5A, KDM5B, KDM6A, KDM6B, KDM7A, KHNYN, KIAA0319L, KIAA0513, KIAA0930, KIF13B, KIF3A, KIF5B, KLC1, KLF3, KLF6, KLHDC2, KLHL12, KLHL18, KLHL26, KLHL36, KMT2A, KMT2D, KMT2E, KMT5B, KPNA4, KPNA6, KRCC1, KRIT1, KRT73, KSR1, KTN1, LAMP2, LAMTOR3, LAMTOR4, LAMTOR5, LAP3, LARP1, LARP7, LARS1, LAS1L, LAT2, LBR, LCK, LCP1, LDLRAD4, LDLRAP1, LEF1, LEMD3, LGALS8, LIMS1, LMBR1L, LMBRD1, LMF1, LMNTD2, LMO7, LNX2, LONP1, LONP2, LPCAT3, LPIN2, LRCH4, LRIG1, LRP1, LRPPRC, LRRC57, LRRC8C, LRRN3, LTV1, LUC7L, LUC7L3, LYPLA1, LYSMD4, MACF1, MACROH2A1, MAEA, MAGED2, MAN1C1, MAN2C1, MANBAL, MAP3K1, MAP3K6, MAP4K1, MAP4K4, MAPK1, MAPK8, MAPKAPK3, MARCHF2, MARF1, MARK3, MAST3, MATR3, MBD1, MBD3, MBD4, MBIP, MBNL1, MBNL2, MBP, MBTD1, MBTPS1, MCCC1, MCEE, MCFD2, MCL1, MCM3AP, MCM6, MCRS1, MDC1, MDFIC, MDH1, ME2, MEAF6, MED13, MED15, MED24, MED4, MED6, MEF2A, MEF2B, MEF2D, MEGF9, METTL14, METTL22, MFNG, MFSD1, MFSD11, MGA, MGAT1, MGST2, MIB2, MICAL1, MICOS10, MICU2, MIEF1, MIER1, MIF4GD, MIGA1, MINDY1, MINDY3, MINK1, MIX23, MKRN1, MLKL, MLLT1, MLLT10, MLX, MLXIP, MMS19, MOB4, MOGS, MON2, MORF4L2, MPIG6B, MPP1, MPP7, MPPE1, MPV17, MPZL3, MRE11, MRM3, MRNIP, MRPL15, MRPL2, MRPL21, MRPL22, MRPL30, MRPL32, MRPL49, MRPL55, MRPS11, MRPS18C, MRPS23, MRPS27, MRPS5, MRPS9, MRTO4, MSANTD4, MSI2, MSL3, MSTO1, MTCH1, MTDH, MTERF4, MTF2, MTIF3, MTMR1, MTMR10, MTMR14, MTMR3, MTMR6, MTO1, MTOR, MTR, MTRES1, MTURN, MUS81, MVD, MVP, MX1, MX2, MXD4, MYADM, MYCBP2, MYD88, MYL6, MYLIP, MYO15B, MYO9A, MYO9B, N4BP1, N4BP2L1, N4BP2L2, NAA16, NAA30, NAAA, NACA, NADK, NAE1, NAGK, NAMPT, NANS, NAP1L4, NARS1, NAT10, NAT9, NBEAL2, NBPF15, NBPF8, NBR1, NCAPH2, NCF2, NCF4, NCK2, NCKAP1L, NCOA3, NCOA4, NCOA7, NCOR2, NCSTN, NDOR1, NDRG1, NDRG2, NDUFA10, NDUFA2, NDUFB4, NDUFS2, NDUFS5, NEK6, NEK7, NELFCD, NEMF, NENF, NFATC1, NFKB1, NFKBID, NFRKB, NFS1, NFYA, NFYC, NGDN, NGLY1, NHERF1, NIBAN1, NIN, NIPA1, NIPA2, NIPAL2, NIPAL3, NIPBL, NIT1, NKAP, NKIRAS2, NLRC5, NLRP1, NMD3, NME2, NMT1, NNT, NOC4L, NOD1, NOL11, NOL6, NOL8, NOLC1, NOP16, NOP58, NOTCH2, NPLOC4, NPTN, NQO2, NR1D2, NR1H2, NR2C1, NR4A1, NR4A2, NRBF2, NRDC, NRDE2, NRIP1, NRROS, NSD1, NSL1, NSMCE4A, NSUN2, NT5C3B, NUB1, NUBP1, NUBP2, NUCB2, NUCLEOLIN, NUDT2, NUDT9, NUMB, NUP153, NUP160, NUP214, NUP50, NVL, NXF1, NXT2, OARD1, OAS3, OASL, OAZ2, OBI1, OBSCN, OCIAD1, ODC1, OGA, OGG1, OGT, OMA1, ORC4, ORMDL1, OSBP, OSBPL8, OSER1, OSGEP, OTUB1, OTUD4, OTULIN, OXR1, P2RX7, P2RY10, P4HA1, PAAF1, PABIR2, PACSIN2, PAFAH1B1, PAIP1, PALB2, PALM2AKAP2, PAN2, PAN3, PANK2, PAPOLA, PAPOLG, PARP2, PARP8, PARP9, PARVG, PASK, PATL2, PAXX, PBRM1, PCED1B, PCIF1, PCK2, PCMTD1, PCNP, PCNX1, PCSK7, PCYOX1L, PDCD10, PDCD6, PDCD6IP, PDE4A, PDE7A, PDIA6, PDP1, PDPK1, PDPR, PDS5A, PDSS1, PDZD4, PEA15, PEDS1, PEF1, PELI1, PEPD, PER1, PET100, PEX19, PEX2, PEX26, PFKFB3, PFKP, PGD, PGGHG, PGM1, PGM2, PGM3, PGS1, PHB2, PHC2, PHF1, PHF10, PHF12, PHF19, PHF20, PHF3, PHF6, PHIP, PHKB, PHPT1, PI4KB, PIAS1, PICALM, PIEZO1, PIGG, PIGQ, PIGS, PIGT, PIK3CA, PIK3CD, PIK3CG, PIK3IP1, PIK3R1, PIKFYVE, PILRA, PIN1, PIN4, PIP4P1, PIP5K1A, PIP5K1C, PITPNM1, PITPNM2, PITRM1, PKD1, PKM, PLA2G12A, PLAA, PLAC8, PLCB2, PLCD1, PLCL2, PLEKHG2, PLEKHM1, PLXNC1, PLXND1, PM20D2, PMM1, PMM2, PMS2, PNISR, PNPT1, POFUT2, POGZ, POLB, POLD4, POLDIP3, POLL, POLM, POLR1D, POLR1E, POLR1H, POLR2A, POLR2B, POLR3E, POM121, POMGNT2, POMK, POMT1, PPARD, PPCS, PPFIA1, PPHLN1, PPIA, PPIE, PPIG, PPIL2, PPIL4, PPM1A, PPM1D, PPM1K, PPM1M, PPME1, PPOX, PPP1CC, PPP1R10, PPP1R12A, PPP1R16B, PPP1R2, PPP2CA, PPP2R2A, PPP2R5A, PPP3CC, PPP4C, PPP4R2, PPP4R3A, PPP4R3B, PPP6C, PPRC1, PPTC7, PQBP1, PRDM15, PRDM2, PRDM4, PRDX3, PREP, PREX1, PRKAA1, PRKACB, PRKAG1, PRKAR1A, PRKCD, PRKCQ, PRKRIP1, PRKX, PRMT2, PRMT7, PRPF40A, PRPS1, PRR3, PRR5L, PRRC2A, PRRC2B, PRRC2C, PRUNE1, PRXL2C, PSD4, PSIP1, PSMA4, PSMA5, PSMA6, PSMB4, PSMB9, PSMC5, PSMC6, PSMD1, PSMD11, PSMD12, PSMD3, PSME4, PSMG4, PSPC1, PSTPIP1, PTBP1, PTBP2, PTGDS, PTGER2, PTPA, PTPMT1, PTPN18, PTPRC, PTPRJ, PTTG1IP, PUF60, PUM1, PUM2, PWP2, PXK, PYROXD1, PYROXD2, QKI, QTGAL, QTRT2, R3HCC1L, R3HDM1, R3HDM4, RAB11FIP3, RAB18, RAB1A, RAB21, RAB27A, RAB29, RAB30, RAB34, RAB35, RAB3IP, RAB4A, RAB5C, RAB8B, RAB9A, RABEP1, RABGAP1L, RABGEF1, RABGGTB, RAD17, RAD21, RAD23A, RALA, RALGAPB, RAN, RANBP10, RANBP2, RANGAP1, RAP1GAP2, RARS2, RASA1, RASA2, RASA3, RASAL3, RASGRP1, RASGRP4, RASSF1, RASSF7, RB1CC1, RBBP5, RBBP7, RBCK1, RBIS, RBL2, RBM10, RBM12, RBM14, RBM22, RBM23, RBM25, RBM27, RBM34, RBM38, RBM39, RBM4, RBM48, RBM5, RBX1, RCAN3, RCBTB1, RCE1, RCOR1, RCOR3, RCSD1, RDH13, RDX, REC8, RECQL5, REEP4, RELA, RELB, RELL1, RELT, REPIN1, REPS1, RER1, RERE, RETREG3, REXO1, REXO2, RFC1, RFFL, RFT1, RFTN1, RGCC, RGS14, RGS19, RHBDD2, RHNO1, RHOC, RICTOR, RIGI, RILP, RIN3, RINT1, RIOK1, RIOX2, RIPK1, RIPOR2, RLIG1, RMDN1, RMP64, RNASEH1, RNASET2, RNF10, RNF103, RNF111, RNF138, RNF145, RNF149, RNF19A, RNF213, RNF38, RNF44, RNH1, RNMT, RNPEP, RNPS1, RO60, ROGDI, RPA1, RPA2, RPAIN, RPAP2, RPAP3, RPL17, RPL18A, RPL22L1, RPL29, RPL32, RPL7L1, RPP30, RPRD1A, RPRD2, RPS24, RPS25, RPS27L, RPS6KA3, RPS6KB2, RPS9, RPUSD3, RRAGC, RREB1, RRN3, RRP12, RSRC1, RSRC2, RSRP1, RSU1, RTN4, RTTN, RUFY1, RUNX1, RUNX2, RUNX3, RUSC1, RWDD1, RWDD2B, RWDD3, SAAL1, SACM1L, SAFB, SAFB2, SAMD4B, SAMHD1, SAMSN1, SAP30BP, SAR1A, SART3, SBF1, SBF2, SBNO2, SCAMP1, SCAP, SCARB2, SCO1, SCO2, SCP2, SCYL3, SDHAF2, SDHC, SDR39U1, SEC11A, SEC14L1, SEC23A, SEC24B, SEC31A, SEC62, SECISBP2, SEL1L, SEL1L3, SELENOO, SELENOT, SEMA4D, SENP5, SEPHS1, SEPTIN6, SEPTIN9, SERINC1, SERINC3, SERINC5, SERP1, SERPINB1, SERPINB6, SERPINB9, SETD3, SETD6, SETD7, SETDB1, SETX, SF1, SF3B1, SF3B3, SFI1, SFT2D1, SFXN2, SGF29, SGMS1, SGTB, SH2B1, SH3BP2, SH3BP5, SH3TC1, SHC1, SHISA5, SHISAL2A, SIDT1, SIDT2, SIGIRR, SIK3, SIKE1, SIN3A, SIN3B, SINHCAF, SIRAL2, SIRPB1, SIRT1, SIRT2, SIRT6, SKIC3, SKIL, SLA, SLAIN2, SLAMF1, SLC10A3, SLC12A6, SLC12A9, SLC15A3, SLC18B1, SLC20A1, SLC25A14, SLC25A24, SLC25A29, SLC25A36, SLC25A38, SLC25A42, SLC25A44, SLC25A45, SLC30A9, SLC33A1, SLC35A1, SLC35B3, SLC35E1, SLC35H1, SLC36A4, SLC37A1, SLC38A10, SLC38A2, SLC39A11, SLC39A4, SLC39A7, SLC39A9, SLC43A1, SLC43A3, SLC44A2, SLC45A4, SLC4A2, SLC5A6, SLC66A3, SLC71A1, SLC7A6, SLC9A8, SLFN11, SLFN5, SLMAP, SMAD7, SMAP2, SMARCA2, SMARCA5, SMARCB1, SMARCD1, SMARCD3, SMC4, SMCHD1, SMG7, SMIM12, SMIM29, SMIM7, SMU1, SMURF1, SNAP23, SNAP47, SNAPC3, SNAPIN, SNRNP27, SNRPA1, SNRPB2, SNU13, SNW1, SNX1, SNX14, SNX2, SNX3, SNX9, SOAT1, SON, SORBS3, SORL1, SOS2, SP1, SP100, SP140L, SP3, SPART, SPATA13, SPG11, SPNS1, SPOPL, SPPL2A, SPPL3, SPTAN1, SPTLC1, SRCAP, SREBF1, SREK1, SRP19, SRP68, SRP9, SRPK2, SRPRB, SRRD, SRRM1, SRRM2, SRSF1, SRSF10, SRSF2, SRSF3, SRSF4, SRSF5, SRSF6, SRSF7, SRSF9, SSBP3, SSBP4, SSH2, ST3GAL1, ST3GAL5, ST6GAL1, STAC3, STARD7, STAT2, STAT5A, STAT6, STAU1, STIM1, STIP1, STK16, STK17B, STK24, STK26, STK38L, STK40, STRAP, STRN3, STT3B, STX5, STX7, SUB1, SUCLA2, SUFU, SUGP1, SULF2, SULT1A1, SUMF2, SUN1, SUPT16H, SUPT7L, SURF4, SURF6, SUSD1, SYNCRIP, SYNE1, SYNE2, SYNJ2BP, SYNRG, SYTL1, SYVN1, SZRD1, TAB2, TACC1, TACC3, TAF11, TAF5L, TAF9, TAMALIN, TAMM41, TANGO2, TANK, TAOK2, TAP1, TAPBPL, TARS3, TASOR2, TAX1BP1, TBC1D1, TBC1D10C, TBC1D13, TBC1D14, TBC1D2, TBC1D25, TBC1D4, TBC1D5, TBC1D9B, TBCK, TBL1X, TBP, TCERG1, TCF3, TCF7, TCHP, TCIRG1, TCP1, TDP1, TECR, TEDC1, TEFM, TENT2, TENT4B, TERF1, TES, TET2, TET3, TEX2, TFCP2, TFIP11, TFPT, TGFB1, TGFBR3, TGS1, THEM4, THEMIS2, THOC3, THUMPD1, THUMPD3, TIAL1, TIMCC, TIMM17B, TIMM23, TIMM44, TIMM50, TIMMDC1, TJAP1, TJP2, TLE3, TLE4, TM2D2, TM7SF3, TM9SF2, TM9SF4, TMBIM1, TMBIM6, TMC6, TMC8, TMCO6, TMEM11, TMEM123, TMEM126A, TMEM128, TMEM131, TMEM147, TMEM165, TMEM167B, TMEM175, TMEM179B, TMEM18, TMEM183A, TMEM192, TMEM205, TMEM209, TMEM230, TMEM234, TMEM25, TMEM260, TMEM43, TMEM50A, TMEM50B, TMEM63A, TMEM69, TMEM70, TMEM91, TMEM9B, TMX1, TMX2, TMX3, TNFRSF14, TNFRSF25, TNFSF10, TNFSF12-TNFSF13, TNFSF13, TNFSF8, TNIK, TNIP1, TNIP2, TNKS2, TNPO1, TNPO3, TNRC18, TNRC6B, TNRC6C, TOE1, TOMM40L, TOP1, TOP2B, TOR1AIP1, TP53, TP53BP2, TPCN2, TPD52L2, TPM1, TPP2, TPR, TPT1, TRA2A, TRABD2A, TRAF3, TRAF3IP3, TRAF5, TRAF6, TRAFD1, TRAK2, TRAM1, TRAPPC10, TRAPPC11, TRAPPC14, TRAPPC4, TRAT1, TRERF1, TRIM13, TRIM14, TRIM21, TRIM22, TRIM33, TRIM37, TRIM39, TRMO, TRMT2B, TRMT61B, TRMU, TRPC4AP, TRPM7, TRPV2, TRRAP, TSC1, TSFM, TSG101, TSLIG1, TSLIG3A, TSN, TSPAN14, TSPAN32, TSR2, TSSC4, TSTD1, TTC17, TTC19, TTC31, TTC39C, TTC7A, TTLL5, TTYH3, TUBA4A, TUBG1, TUBGCP2, TUBGCP5, TUBGCP6, TUT1, TUT4, TUT7, TWF1, TXNDC11, TXNDC16, TXNRD1, U2AF1, U2AF1L4, U2SURP, UBA3, UBA5, UBA7, UBAC2, UBALD1, UBAP1, UBAP2L, UBASH3A, UBASH3B, UBE2B, UBE2D2, UBE2E1, UBE2F, UBE2G1, UBE2J2, UBE2K, UBE2L3, UBE2N, UBE2Q2, UBE2V1, UBE2Z, UBE3B, UBE3C, UBE4A, UBE4B, UBFD1, UBN1, UBOX5, UBQLN1, UBQLN4, UBR5, UBTF, UBXN4, UBXN7, UCHL3, UCP2, UFD1, UFL1, UFM1, UHMK1, ULK1, ULK2, ULK3, UNC119, UNK, UNKL, UPF1, UPF2, UPP1, UQCRC1, USP1, USP10, USP12, USP15, USP16, USP21, USP24, USP30, USP32, USP36, USP38, USP39, USP40, USP48, USP7, USP9X, UTP4, UTP6, UTRN, UVSSA, UXS1, VAMP8, VAPB, VCL, VCPKMT, VILL, VIPR1, VIRMA, VMA12, VMP1, VNN2, VPS16, VPS29, VPS36, VPS37B, VPS39, VPS4B, VPS8, WAC, WAPL, WARS1, WASHC2C, WASHC4, WASHC5, WBP1, WDFY2, WDR12, WDR26, WDR3, WDR33, WDR36, WDR44, WDR45B, WDR55, WDR6, WDR70, WDR74, WDR75, WDR82, WDR89, WHAMM, WIPF1, WIPF2, WIPI2, WNK1, WRNIP1, WSB1, WWP1, XAF1, XPC, XPO5, XRN1, XRN2, YBX1, YIF1A, YIF1B, YLPM1, YME1L1, YPEL3, YPEL5, YTHDC1, YTHDF2, YTHDF3, YWHAB, YWHAE, YWHAZ, ZBTB11, ZBTB35, ZBTB43, ZBTB44, ZBTB48, ZC3H11A, ZC3H12D, ZC3H13, ZC3H4, ZC3H7A, ZC3H8, ZC3HAV1, ZDBF2, ZDHHC16, ZDHHC20, ZDHHC4, ZDHHC5, ZDHHC7, ZFAND1, ZFAND2B, ZFAND4, ZFAND5, ZFAND6, ZFYVE19, ZHX1-C8orf76, ZMIZ2, ZMPSTE24, ZMYM2, ZMYM3, ZMYM4, ZMYM5, ZMYM6, ZMYND11, ZMYND8, ZNF101, ZNF107, ZNF121, ZNF212, ZNF266, ZNF274, ZNF276, ZNF316, ZNF335, ZNF337, ZNF33A, ZNF384, ZNF511, ZNF544, ZNF573, ZNF574, ZNF592, ZNF609, ZNF638, ZNF664, ZNF706, ZNF708, ZNF746, ZNF76, ZNF770, ZNF821, ZNF92, ZNFX1, ZNG1F, ZNHIT6, ZNRD2, ZNRF2, ZZEF1

Column: ppat.1009919.s010.xlsx-11-Shared_events_Jurkat_iTax_ATLL_of_the_Japanese_cohort
Genes (28): ATF2, BUD23, CD47, CRBN, CREBZF, CTC1, DCAF16, DDX42, EIPR1, EYA3, FOXN3, HNRNPC, HNRNPK, HRAS, IKBKB, ILF2, IVNS1ABP, LDLR, METTL26, MSMO1, NAPA, PCNP, PIH1D1, PTPRC, STX4, VPS13C, VPS28, WTAP

Column: ppat.1009919.s010.xlsx-12-Shared_events_Jurkat_iHBZ_ATLL_of_the_Japanese_cohort
Genes (37): ADAM15, ATF2, B4GALT3, BPTF, BUD23, CENATAC, CPNE1, DIABLO, ELF2, ENOPH1, EYA3, FAM204A, FNBP4, GIT2, GPBP1, HMGCR, ILF2, IVNS1ABP, KMT2E, LUC7L, MAP2K7, MSMO1, NUP58, PCNP, PPP4R3A, PTPRC, RBM48, SLC20A1, SLC66A2, SNRNP70, SURF4, UHRF2, VPS13C, WDR26, WNK1, WTAP, ZNF107
